Paper: PMC12357895
Gene lists read by software from the paper's tables and supplementary files (Rummagene). Names were converted to human gene symbols, whatever the organism studied; row order is not kept.

Column: 41698_2025_1083_MOESM1_ESM.pdf-1-Tag
Genes (27): ASPN, CAPN14, CHI3L1, CHRDL2, CITED2, COMP, CPXM2, CR1, CRCT1, CTXND1, DES, EPYC, F5, HPSE2, HSPB7, LTF, MUCL1, PCP4, PLN, PNLDC1, PSD2, PTGDS, SCRG1, SLC10A6, SLCO4C1, SRD5A2, TGM1

Column: 41698_2025_1083_MOESM1_ESM.pdf-2-SGCA
Genes (28): ABCA4, APELA, ARG2, ASPRV1, BEST2, C4A, CADM3, CD19, CDH2, CHRM2, COX7A1, CSMD2, CTAG2, DNAH11, DPEP1, DRC1, FAM133A, GPR88, ITLN1, MSLN, MXD1, PLA2G2D, PSD, RAB42, RANBP3L, RFLNA, STYXL2, TAC3

Column: 41698_2025_1083_MOESM1_ESM.pdf-3-SELL
Genes (28): ACTC1, AXIN2, BARX1, C5orf58, CCL19, CCN4, CNFN, FAM178B, FLNC, GLI2, ITGA11, KLF17, KLK2, LEP, LGSN, LYL1, NETO1, P2RX1, PGC, PIWIL2, PLXNA4, SLC38A3, SNCA, STUM, TBX4, TF, TIMD4, TUBA3E

Column: 41698_2025_1083_MOESM1_ESM.pdf-4-TNN
Genes (28): BGN, C4B, CCR10, CHST6, CLEC2L, CNTNAP2, FMN2, FNDC1, GABRP, GDF5, GRIN1, KRT6C, KRTDAP, LZTS1, MAGEA8, MGAT3, NRXN2, PKDCC, PNMA5, POPDC2, PRND, PRUNE2, SEZ6L, SLC6A4, SLITRK4, SNAP25, SOD3, TGFB1I1

Column: 41698_2025_1083_MOESM1_ESM.pdf-5-COL3A1
Genes (27): ALOX12B, ALPP, ASB5, C16orf89, CCNA1, CD79B, COL8A2, CPEB1, CST4, FCER2, GALNT16, GALNT8, GPX7, IGF1, IL33R, ISLR2, KLK1, LEFTY2, MMP9, POLR3G, PTGER3, PTPRQ, RASGRP2, SCG2, SLC30A3, SPP1, TNFRSF11B

Column: 41698_2025_1083_MOESM1_ESM.pdf-6-WNT2
Genes (28): ADAMTS16, ANGPTL4, ANKRD2, C2, CAMK2N2, CST1, DSG1, FBXL22, FSTL5, HHIPL1, IHH, KCNMB1, KLK4, LGR6, LHFPL5, LMOD1, LYZ, MMP12, OAS1, PHACTR3, RGS11, RTN1, SBSPON, SPIB, SULT2B1, SYNPO2, SYPL2, ZNF541

Column: 41698_2025_1083_MOESM1_ESM.pdf-7-NPPC
Genes (27): ACTA2, ADD2, ATP10A, B4GALNT1, CA2, COL1A1, COL5A1, COL6A1, COL6A3, COL6A6, DDX43, DGKI, ENPP1, GARIN1A, GATA5, GRIN2A, LMO3, MMP13, MRLN, MROH2A, OGDHL, PDE6A, PLA2G5, SCGB3A1, SMCO4, SYNDIG1, TRPV2

Column: 41698_2025_1083_MOESM1_ESM.pdf-8-SLC34A2
Genes (28): ADM, APBB1IP, C12orf75, CCL17, CDH11, CMA1, CPXM1, DLGAP3, EIF4A1, FCRL3, GSDMA, H1-5, INSYN2B, ITGA7, KCNK13, LPL, MAP1A, NALF1, NCKAP5, POSTN, PRRT4, SCGB1A1, SMIM10, SSC5D, SULF1, SYNM, TNFSF11, TNS1

Column: 41698_2025_1083_MOESM1_ESM.pdf-9-MYH11
Genes (28): ADAMTS12, AGBL4, ANGPTL1, COL15A1, DDR2, DPYSL3, FOXA3, IL9R, KCNJ10, KLF4, KRT6B, LDHAL6A, MSC, MYCN, NLRP10, PHGR1, RFX8, RNF182, RSPO2, RUNX2, SBSN, SERTM2, SHANK1, SPARC, ST8SIA2, TAGLN, TAS1R1, ZFP57

Column: 41698_2025_1083_MOESM1_ESM.pdf-10-RGS4
Genes (28): ADAM12, AREG, CD79A, COL1A2, CRYBB1, CTNNA3, DUOXA2, FCN1, FEZF1, GBP6, H1-2, HK2, HSPA4L, IGF2BP1, LRRC15, MYLK, OSM, PDE3A, PHYHIPL, RAMACL, SIGLEC9, ST6GALNAC5, SUSD2, TIMP4, TMEM158, TSPAN2, TSPAN32, ZBTB16

Column: 41698_2025_1083_MOESM1_ESM.pdf-11-LPAR4
Genes (28): ADAP2, ALDH1A3, C10orf90, C19orf84, CACNA1C, CCN3, CD84, CFAP74, CHST1, CLEC3A, COL6A2, ETV1, FERMT2, GALNTL6, GPR84, HEG1, HILPDA, IL1RN, IL23A, KCNK3, LGALS12, MEIOC, MUC13, MYL9, PFKFB3, PRCD, SCN7A, TLX2

Column: 41698_2025_1083_MOESM1_ESM.pdf-12-NLRP12
Genes (28): ANGPTL2, ARHGDIG, CCL11, CD33, CFAP46, COL11A1, COL8A1, DCAF4L1, F13A1, FBN1, GABRQ, GAD1, GPR141, KMO, KRT81, MAL, MILR1, NAP1L3, NEFH, P4HA3, PDGFRB, PLEKHH2, PMFBP1, SEMG1, SH3GL2, TFF3, TNFRSF13B, TPM2
